Paper: PMC8898972
Source: Rummagene, which extracts columns of genes from supplementary tables. Genes are given as human symbols even where the study used another organism, and not in the table's order.

Column: mmc6.xlsx-Table_S7-Unnamed_4
Caption: associated with expressed genes, both of which having positive canonical coefficients (Figure 4A and **Table S7**)  Table S7. Canonical coefficients of the CCA model between the microbiome and human genes in the biopsy cohort, related to Figure 4
Genes (1758): THRA, DAPK2, TRRAP, NET1, RAP1GAP, MALL, MT-ND2, CXCL3, RAPGEFL1, LRRC3, RAN, CD68, SCNN1B, TFF1, SEL1L, SLC7A11, CYBA, GAPDH, NCKAP1L, SYTL4, DMBT1, CCDC69, EIF3I, PDZD2, ACE2, CXCR2, RAP1GAP2, FN1, AKR1C3, RPS4X, SMOX, PLA2G2D, CYP3A5, EDEM1, SLAMF6, TMEM80, XPO5, MT2A, MS4A1, SLC11A1, RIOX2, NRP2, TRMT10B, SPPL2B, B4GALNT2, GUCY1A1, FBXW7, NCF1, USP49, SAMSN1, RCN2, HLA-DQB1, ICAM3, DPT, PCF11, SERPINA3, PPP1R16B, C1orf116, OLA1, SYNE2, HDAC9, RASSF2, STYK1, ANXA5, AMOT, CD276, NEDD4L, SEC24D, PGAP4, NECAB3, ATP13A5, NFIX, SCGB2A1, SSR3, ALAD, ITGAX, PPIB, SPAG5, SNRPD1, C2orf68, SLC26A5, ABCC3, FOSB, ASAP1, TP53INP1, CYP2C19, ECI1, ABCA12, MAPK3, ACVR1B, IFI16, SPRED2, TGFBI, ARHGAP42, BTK, CTNNB1, ARHGAP30, CCDC167, ALDOC, PLOD3, HMBOX1, DDOST, SSH2, ANXA2, CP, ADAMTS15, B4GALT4, GRAMD1B, APLP1, DUSP6, HMG20B, PTGR3, OSGIN2, MISP, CFLAR, KRR1, NABP1, GLA, JCHAIN, HNRNPA2B1, SMPDL3A, IKZF3, GLCCI1, NUCB1, MYOF, SWAP70, ZNF662, PHYKPL, BMP10, CPNE1, FGL2, ADGRA3, PDE4B, CMTM6, AURKA, CES2, PGAP2, GASK1B, VNN2, SPATA13, FLVCR2, NNMT, CCNE1, MS4A7, MEP1A, KLF5, NPC1, SIGLEC10, GLRX, SLCO2B1, STON2, CYP2B6, PRDX4, GLMP, PTPRE, ALDH3B1, MAN2A1, CAPN5, ZNF395, ERLIN1, A2M, TNFRSF10D, OSBPL3, NPIPA1, SSTR1, USP5, SULF1, ANKRD29, TMEM98, DNASE1L3, MGP, NOP2, MYRIP, XPO6, CBL, RANBP1, SESN1, ME2, XKR8, ARHGEF28, SEC24A, SERPINB9, PRKCB, CYTH4, IQGAP3, SEMA6D, S100A11, TRIM2, SUB1, OPHN1, LOC112268260, CCT7, SAMHD1, TCEA3, TPI1, FOXP4, COL12A1, SMTN, ZMYM3, TRAK1, RAC2, DMD, FOSL2, ANKMY2, TAOK3, CHID1, RAB5B, RPS4Y1, ST3GAL2, ARHGAP29, CSTA, HOMER2, PLEK, IFNGR1, PSMB5, ENO1, HDGF, PHB1, FAM177B, NECTIN1, FUT1, PTMS, NPM1, AFAP1L2, SRPRB, PIN1, SOCS3, TESC, TRIO, CD72, KCNN4, FRY, P4HTM, RAD51AP1, RASAL1, CA4, SORBS2, CTSZ, HSPA5, CRACD, TRIM29, CRACR2B, KLF12, IRAG2, FGD2, ADAM19, HSPA9, TEF, FSIP2, FCRL5, FBN1, FUCA2, CDC42BPG, TTC17, TXNIP, TTYH3, LOXL2, SLC45A4, BLVRB, LFNG, AQP1, VSIG2, DAPP1, S100A2, MEGF6, CMSS1, IGFBP4, NOC2L, TRNP1, USP14, SULF2, MFSD2A, SST, TFRC, ASCC3, DDX3Y, CHGB, FKBP4, CTSA, ETS1, LRP8, DSC2, KIAA1191, FCGR3A, IGSF3, TTC22, FKBP9, MSTO1, DCAF13, KLHL6, GYS1, AHCY, NCMAP, ABCC5, SPIRE1, RAB31, CXCL14, PRDM16, PECAM1, LZTS3, BAD, DEAF1, FAM111B, SNTB1, PFKFB2, SLC20A1, PSME3, SYT16, CKAP2, OLFM4, CFAP46, ANXA1, H6PD, FBP1, FCGR3B, SMARCD3, JTB, PIGR, LDHA, FRAS1, NHSL3, CCN4, PDLIM4, ITGA2, SYNE3, LOC102724971, YTHDC2, SLK, ICA1, SERPINA4, MT-ND6, PMEPA1, IL1B, CDC50B, CCNDBP1, REG4, IL2RG, IDH2, PRPF19, SEC16A, PON2, CCDC88A, NKX6-2, COL2A1, RPL7, SPATS2, ABCG1, RIPOR2, EMP3, PIGS, HAP1, OGT, ASAP2, CKB, MICU1, MT-CO2, AHR, SRP72, NKX6-3, CHKA, DOCK2, DHRS7, COL15A1, MAL, CFI, NUPR1, FCRL2, LAMB1, ADHFE1, THBS1, GKN1, KIF23, DEF6, ZSCAN4, C22orf23, HPS5, S100A9, SPON2, CBR1, GTSF1, CASP10, CALML4, MUC2, PSMD2, ROBO1, CYBB, CCL20, PICALM, VPS37C, LCP1, F2R, SEC22B, RRP36, LPIN2, ID2, CD48, IGF2R, RALGPS2, NOTCH3, ADAM33, ETV4, WFDC2, KCND3, FGA, GALNT6, PNPT1, FAM107B, CDC6, MAP2K1, PPFIBP2, TM7SF2, TAGLN2, AMTN, PER2, AKAP1, MUC5AC, MUSK, CLIC6, GPX3, LIPA, BLTP1, CTSL, LAMC1, SH3RF2, SAMD9, SLC4A2, CCT5, SACK1E, GPD1, MS4A6A, SPCS3, GRB7, PNP, C16orf89, ZNF211, IGLL1, KIAA0513, IRF4, EEF1A2, PRMT5, WIPF1, KARS1, STK17B, PLXDC2, TIMP1, ADGRL1, CYB5R1, MXRA5, BIRC5, HRH2, ZBTB38, MRPS10, DHRS9, PLA2G7, WARS1, PLAAT2, PROS1, EIF2S1, CRACDL, MRO, PKM, SMOC2, GSTM4, SGSM3, PGA5, CD163, ADGRL4, TMED2, HM13, GFRA1, CLTC, CDC14B, RNF34, FGD6, ANKRD9, SLAMF9, EMP1, SH3KBP1, PTPRC, P3H2, TSPOAP1, PSME4, ARHGAP24, ACTR3, MSMB, CYTIP, EPCAM, CDKN2B, DCTN2, SSR2, SNX14, THEMIS2, AGO4, UMPS, PLOD2, TFCP2L1, AAMP, THY1, CD79B, RNF145, SLC4A11, SLC13A3, TFPI, FGF7, TRIB3, GRIN2D, DNAJB11, LTBP4, SELL, TMC6, IGFBP7, SLCO3A1, BAIAP2L1, CHAD, EMILIN2, RPL36AL, SON, REL, CD9, MFGE8, GOLGA6L9, CAP1, THSD4, TACSTD2, FOXQ1, IPO5, MT-ATP6, HSP90B1, NUCLEOLIN, MT-ND4L, AOAH, EIF2S3, ITGA8, TMC5, MCM3, PLLP, TMEM176B, GPER1, TASOR2, GLS, CYRIB, ZNF862, PIDD1, EPHX1, ADH1C, TMPRSS4, BMP1, CNIH1, ZNF189, ARHGEF37, SERPINA5, COL1A1, FGR, MTHFD1L, TMEM161B, C1QC, IKZF1, PLK2, FDCSP, GPRC5C, PSMD14, NFKBIZ, PTPRF, TLR10, RAB30, YIPF5, SRGAP2, ADGRE2, CXCL2, ZKSCAN1, SNRPD2, MAGI3, CES3, EIF3B, FAM3D, BIN2, MISP3, CCR6, CCKBR, PCSK2, SDF2L1, SYTL5, NOP53, ADAMDEC1, AKR7A3, SOX21, ATP4A, GZMA, BCL6, RAB3GAP2, COLEC12, SLC35B1, PSMB1, ENTPD7, SLC2A1, DUSP5, CLDN1, PLOD1, TLR4, NCAM1, PRAP1, MOGAT2, TMTC2, SPIDR, CDR2L, TNFRSF11A, CD83, SLC2A10, LAMC2, CNTRL, GMFG, ADGRG1, TCIM, NEURL1B, SLC9D1, SLC6A8, FMN1, MARCKSL1, PLEKHJ1, MEF2C, SLCO2A1, SMIM14, PAX5, MT-CYB, CSTB, LGALS9B, PDIA3, TAGAP, CHP1, DGKH, MGAT2, NYNRIN, PTPN12, UBQLN4, PLIN5, DDX21, SLC4A7, PPP2R3A, ALDH3A2, MZB1, PFKFB3, EDA, S100A16, PUM3, MICALL1, ALDOB, ERLN, FADS2, UBL3, NOP56, SYTL2, SERPINA1, ARPC5, CDKN1A, SH3GL2, ANGPTL2, GPT2, YWHAZ, MUC3A, IL33, TMEM59, VILL, RPL4, MEX3A, CSE1L, BTG2, ACTA2, IFITM2, CTDSPL, MMP1, WDR75, ATP6V0A2, FLNA, DOCK10, FAM174B, CXCL13, DEGS2, MYO10, CCR1, NR1D2, GNA15, LAPTM4B, RECQL4, PXMP2, TMEM163, RNASET2, DERL1, VASH1, CS, CYP2C18, ATP13A4, RASSF6, XK, COL1A2, ERP29, ARF4, TOMM6, MYO5C, ASPH, ACACB, IRF7, CDC20, MAP4K4, TRIB1, NUP210, POLDIP3, CRABP2, CSTPP1, PLXNA2, ASRGL1, ST8SIA4, FLAD1, SLC12A6, FAM110C, CD22, ABTB2, TNS4, IGSF9, CXCL9, RSL1D1, HCK, PRPS1, TAGLN, YTHDF1, PIM2, FKBP10, STEAP4, PPIA, SORBS1, ADIPOR2, ODC1, SPINK1, GRINA, GK, MYO7B, SEC11C, JAK2, SEC13, C1QB, TRIP12, BICDL1, MBTPS2, SREBF2, SRXN1, PRICKLE4, ANGPT2, LIF, ADGRG2, UCP2, MYO1F, ELOVL5, CCNG2, MAPK6, SMARCC2, PARM1, BKGD, KCNQ1, ACSL5, ENTPD5, EFTUD2, ITGA11, BCKDHA, MMP2, MT-ATP8, DENND2D, TMEM8B, FSTL1, PELI2, CDC123, COL8A1, PGK1, SH3PXD2B, FMOD, MMP12, ADA2, COL4A2, CASZ1, GPNMB, GATA6, CTSB, SLC26A2, KCTD15, SSBP2, SELENBP1, VPS13A, AMIGO2, RMND5B, MNMIP1, FCMR, SASH3, FAM3A, ITGAM, ATP11B, CTSC, GCNT1, KPNA2, NID2, ATP6V1B2, GLUL, SEZ6L2, ADGRD1, RPS6KA6, PHLDA1, CEMIP, ATP8B4, PIEZO1, COQ8A, ARHGDIB, PTPN7, RPS21, KCNA2, SAMD8, FAM241A, NOP58, MACC1, CD37, THEM4, UNC13D, WDTC1, NOTCH1, PPARD, FARP2, CSPG4, BTN2A2, CLU, TSPAN5, PDCD4, RPH3AL, NT5C3B, CTXND1, TMEM154, GYG1, RBM47, CELSR1, CAPZA1, MLPH, CORO1C, CPA2, SLC5A1, SPP1, ACOX3, SLC28A2, AQP4, SCG3, DAP3, NAP1L1, DGKA, SEC61G, SLC1A1, HMOX1, DAZ1, BIRC3, TFF2, PPP4R1, PIK3CG, NXPE3, VEGFA, PGM2L1, CNNM3, RAB27A, SEMA3B, COL6A3, SERPINB7, S100P, PRR11, S100A10, GART, MT1E, SCIN, ERBB2, MUC5B, LOC105378571, PDE4C, HGSNAT, CTNNBL1, RNLS, SPARCL1, DOP1B, PTGIS, SRGN, ATP1B3, TRPA1, PTPRN2, HSPBP1, ADI1, SVIL, SIDT2, SPIB, SLC35B2, SREBF1, ASPG, IL1RN, NISCH, AAMDC, ATP2C1, VSIG10, PSD3, HCLS1, GLDN, SHANK2, FCRL3, TP53INP2, ABCA2, POLD4, PEX6, PACSIN3, GGA2, CR1, EEIG1, NME1, MTDH, PIK3CB, URI1, ADAM9, UPK1B, CRYAB, PIWIL2, SGSM1, IRAK3, HNRNPA0, FAM3C, MMP3, ELAPOR1, SLC37A2, ANXA6, POU2AF1, COL3A1, NREP, UNC5B, PSMB2, PLEK2, CCT2, KIF2A, POF1B, PER3, FOXA2, ALG3, HSPA4, FOXO4, SLC28A3, TENT5C, FLNB, UBASH3B, SLC16A3, ASS1, PRSS3, SIRPA, SNX33, HKDC1, ONECUT2, CD180, C3AR1, FCER1G, MT1G, GPR155, PGA3, CLK1, IRF8, MYBBP1A, PAK2, SPIRE2, SMIM5, PLXNC1, OLFML2B, FABP5, PLEKHG2, ZNF471, RUVBL1, TTC7A, NMRK1, EIF1AY, LIG4, TMEM45B, TAF8, PXDN, MORC4, CD59, SNX20, RASA2, MTMR3, KAT14, BTBD3, EPPK1, PTGS2, FXYD3, SLC6A19, CTSK, TSC2, XYLT2, HYOU1, GAST, EPN1, MPEG1, ETS2, SLC39A8, TBC1D1, CLASRP, EVI2A, MYRF, KMT2C, HSP90AB1, TLR6, CCS, HSPA8, HPN, ZC3H12A, C5AR1, ELOVL7, ME3, APP, WDFY4, POU2F2, IL16, TPD52L2, TTL, SLC2A3, PTGDS, CSTF2, IGF1R, LRPPRC, CDV3, SLC7A7, TRAM2, CCL21, CIITA, CAPN13, HERPUD1, KRT80, NT5DC3, HCCS, MYBL2, RAP1A, PIK3AP1, OSBPL10, MKNK2, NRG4, CCKAR, GNE, MYZAP, HSD17B4, CD163L1, RAB17, OCEL1, CXCL8, ENTPD1, ADAM12, IL7R, RPS6KA3, ANLN, LYZ, CHI3L1, TSPAN15, ADGRG7, WBP1L, PPP2CA, IL6ST, BSG, PTGER4, PLEKHS1, IFT140, SLC22A23, HAVCR2, PAPSS2, MAT2A, FUT9, PCP2, SH3BGRL2, YWHAG, IGFBP5, IL17REL, FER1L6, SLAMF8, TRIM45, CD209, AOC1, PDGFRB, GBGT1, MYC, CD84, CLDN4, MUCL3, BZW2, H2BC12, BCL2L1, CD53, GPR183, ERO1B, KCNA3, XBP1, SEH1L, ZBP1, GBP1, ARHGAP21, GRAMD4, NSMCE4A, MAFB, MAN2C1, VCP, COL5A2, SNAPIN, DNAJB9, FAM20A, DNER, RIPK4, GJA1, SLC5A5, C3, HSPD1, NR1D1, CALU, ITGB1, USO1, PALM3, GPCPD1, FDPS, FHDC1, CTDSP1, CAPN2, LAMA4, RGS7, PRDX5, ECT2, PODXL, TMEM94, SCD, ARPC1B, SLC29A2, CST3, CDH11, KLF4, THOP1, NQO1, CAPRIN1, ACTR2, IFITM1, SPCS1, DPP4, BMS1, PDIA2, DNMBP, TLN2, SLC2A5, ST6GAL1, HLA-DRA, LGALS1, VAMP8, CYCS, PARVG, GPRIN1, TRIM25, ARRB1, ARHGEF4, MSLN, KAZALD1, TMEM131, KLHDC7A, SPATA20, MT1F, CRYBG2, B3GNT5, NCOR1, FPR3, ZNF574, GABRP, PGA4, MYO18A, RCL1, CLRN3, FCER2, NT5DC2, OAS2, NIFK, GRK3, CAMK2D, TM4SF5, SLC6A14, ARHGEF17, QPRT, APLN, PLXNB2, SSBP3, GPA33, PAG1, GBP3, DOCK8, FAM3B, SLC9A4, FBP2, ATXN7, CLDN7, SOD2, GDA, H1-0, MMP7, PMP22, TLE4, PNPLA7, BCL3, SH3GLB2, LUM, FYCO1, LRIG1, SELENOS, CARD11, FADS1, FA2H, LTF, NTN4, MZF1, FCRLA, MCAM, ADRA2A, LYPLA1, IMPA2, CBX7, CYB5A, CIRBP, LIPG, KLHL5, GALE, UGCG, MACROD2, SFN, HEPH, CDCA3, TFF3, MYDGF, ANO6, EPS8L2, B3GALT5, ATM, CGNL1, KIF12, ACSL4, CA9, ANO7, SLAMF7, GCNT4, SCAMP2, CD79A, LAT2, SDCBP, ABLIM1, CR2, SEC61A1, CLCN4, CDC42BPA, DDX56, NCF2, IL1R1, CMTM8, PRDM1, NHERF2, SLA, ZC3H12D, FUT6, NRBP2, PGRMC2, MAN1A1, GABARAPL1, RCAN3, PCBP2, ERBB3, LAMB2, KLHL3, SACK1D, SCNN1A, PLEKHO2, RUNX2, OSMR, CASP1, RSRP1, SLC29A1, ANPEP, ITM2A, CWH43, PTGDR2, TST, LAPTM5, TEAD4, MIER3, THBS2, GANAB, SLC7A8, RPN1, ABCC2, CALR, C1S, HIP1R, EIF6, MT-ND1, CTPS1, IGF2BP3, DNMT1, EGR1, LYN, CBLIF, CD38, ACHE, PARP15, FCGR2A, PIGT, VAV1, SUMF2, USP54, SERPINE1, HSPA13, TMSB4X, DBP, GPI, PER1, CARNS1, DKC1, ACER2, ESF1, SMS, VWA5B2, IKZF2, RGN, ARHGEF40, ABCA8, TLE5, TGM2, ADD3, IFI30, IRAK2, C4BPB, TNFRSF17, CA2, SCARB1, SBF2, PLIN2, ACSS1, TRIM50, ACP5, SETX, CHL1, TOMM7, GGH, PTPN14, NUMA1, ANGPTL4, VWF, LGALS9C, GPRIN2, DCUN1D4, MT-CO3, ALDH1A1, RALGPS1, TMEM38A, CD19, EVI2B, F2RL2, SELENOK, LPIN1, PANX1, COL4A1, MT-ND3, U2SURP, CEACAM6, PGGHG, VNN1, IL32, ZNF703, SP140, MUC13, PLEKHG1, PI3, MSI2, COPA, FOXM1, SEMA3C, VSTM2A, CEP85L, SRPK1, PRRG1, TET2, UBE2C, USP40, AGO2, RBM5, TMT1A, TNFRSF12A, PROCR, PBLD, B4GALNT3, DISP2, RESF1, PIK3C2G, BGN, CEP43, SNCAIP, LRP11, CEMIP2, CLDN18, PDPN, RPN2, CCL24, FBN2, HMCES, FAP, AHNAK, SNAP23, SYCP2, UQCRH, PBX1, DDX3X, PNKD, DGKD, KIRREL1, UTY, VIM, PSCA, SLC60A1, IGIP, LOX, REG3A, MAPRE1, ZZEF1, FZD4, RETSAT, FABP3, GSE1, CYP2S1, EMB, PHLPP1, CYP2C9, FERMT1, CSF2RB, DNAJA1, S100A8, SEMA7A, STRIP2, ITGA4, FRMD1, NELFB, KRT7, ETNPPL, WNT5A, LAX1, CDH2, NFE2L2, CREB3L2, PKN1, VDR, GALNT10, ZSCAN18, LRRFIP1, SEPTIN9, FOXP1, RAPGEF3, TMEM176A, MEI1, DEPTOR, ADAMTS4, BPIFB1, SLC9A1, BANK1, AKR7L, EIF5A, DOK3, E2F3, GKN2, PGC, PDP1, AP2A2, SLC2A12, TSKU, CD44, MYO5B, BAG1, GATM, CCNY, UBE2J1, DPY30, SPTSSB, ABHD2, PHKB, DPYSL3, DSG2, NFAM1, CRELD2, TOP1, IP6K2, DSG3, NCEH1, TSNARE1, NFIC, DPH2, ACSF2, PHIP, FAR2, NAGPA, HLA-DPA1, RBM12, PLBD2, NUF2, ITPKA, AKAP13, SMIM38, ITGAV, PLCH1, USP53, PSMA7, ZDHHC11B, TLR1, GRIP2, USP9Y, CCT6A, ARHGAP9, SHH, ICAM1, PTGER3, SMIM22, ADTRP, MMP9, ECHDC2, DDX17, AGT, HLA-DQA1, CDC42EP2, SMPD3, MAL2, ADAMTS9, CCN1, CXCL5, ITGB2, HIF1A, TMEM63A, PIP4K2C, IL10RA, CTSE, MED8, TM4SF1, SLC26A9, COL27A1, HYCC1, QSOX1, EAF2, TRAM1, DNASE1, SLC39A5, MRPL3, PRKCD, BSPRY, PDE2A, SPG11, SLC44A2, DSG4, RGS2, EFCAB14, MTSS1, KYNU, GNA13, GTPBP4, GPC3, ADRM1, MUC4, TNFRSF10B, TPMT, CDH3, PSMD3, EPB41L4B, PID1, MAPKAPK2, CYTH1, ZNF69, CSF3R, YKT6, KDM5D, MUC17, MT-ND4, ST3GAL4, MME, ADGRF1, TMED5, ESRRG, PA2G4, CAPN8, SULT2A1, CCT8, LPGAT1, F3, CCT3, LY6D, CKM, HLA-DRB1, GALNT12, PDIA4, ADH7, PTAFR, FBXO48, DNAH1, HMGA1, WDR1, MT-ND5, SH2D4A, PDK1, PPA1, CTHRC1, RAB34, KLF2, ESRP2, IFITM3, TPP2, NCOA3, PDK2, MNDA, ERCC6L, CDH17, LGALS2, GSN, ERGIC3, SKIL, ARL5B, CPS1, IGLL5, SERPINH1, FPGS, PPP5C, CCNJL, CD4, RELT, FAM91A1, MTURN, CCNB1, CDCA5, ANXA13, HAPSTR1, RNF213, KLK11, KRT20, PLK3, CD93, PELP1, CALD1, HCAR2, KIF4A, LIFR, PIK3C2B, SLFN11, IFNAR2, DCXR, TNC, SLC22A3, CXCL1, REP15, ADRB2, APOA4, KIF1A, CYRIA, SOSTDC1, GPRC5A, MGAT4A, CMBL, CA11, WSCD2, RAB40B, KHNYN, PTPRZ1, PLCG2, FOXN3, RECQL5, ACY3, SSR1, C1QTNF1, CCND1, SHROOM3, ATP4B, RUBCNL, LPXN, CD24, SLC20A2, CFTR, EIF1AX, PEX5, NDRG2, RASEF, CKMT2, STARD10, MTMR11, ELOA, TRANK1, PMM1, UGGT1, NUP155, ELF4, BTD, SLC39A11, ZNF875, EXT1, ST3GAL5, EPB41L3, LCN2, XDH, TUBB, PDZK1IP1, NCK1, RGMB, C1R, ATP11A, ITCH, TOMM40, SEC61B, GSTA1, DNAJC10, C1QA, ACOX1, GAPT, PTPN1, GCNT3, PLEKHA6, PDK4, LRP5, PHYHD1, ACTN1, TIMP3, TPX2, MSRB1, IL17RE, LTK, MIA3, CMTM4, SAA1, SEC23A, MCL1, SLC38A1, MARVELD3, TFR2, MT-CO1, CXCL11, TNFAIP2, IGFBP2, KPNB1, SLC40A1, AZGP1, RUNX3, ILF2, SLC1A4, CLCNKA, PTGR1, PSMD1, KLHDC2, DDX27, PHACTR2, SVIP, CAPN9, ETNK1, CD55, PEAK1, PITPNA, ZFY, MSN, SCARA5, CHMP2B, FCRL1, GRK5, CCT4
